Paper: PMC7329456
Source: Rummagene, which extracts columns of genes from supplementary tables. Genes are given as human symbols even where the study used another organism, and not in the table's order.

Column: 12931_2020_1414_MOESM1_ESM.xlsx-DE_genes_n_199-SYMBOL
Caption: We annotated the up- (n = 80) and downregulated genes in IPF (n = **1**)  Additional file 1: Supplementary Table 1. List of Differentially Expressed Genes. A total of 199 genes were differentially expressed in MSC-like cell-derived ECs from IPF versus non-IPF patients, with 80 genes upregulated and 119 genes downregulated in IPF-ECs. Abbreviations used: CPM, counts per million (reads mapped); EC, epithelial cell; FC, fold change; FDR, false discovery rate; IPF, idiopathic pulmonary fibrosis; MSC, mesenchymal stem cell
Genes (186): GPR155, LYPD2, MGMT, CEMIP2, LIF, NRN1, GPAT3, BPGM, AOC1, MEGF9, ANXA9, SHH, OCA2, C3orf52, NGEF, TMPRSS11E, RASA4B, COXFA4L3, EPS8L1, MAL, CFTR, C3orf70, FYB2, NRARP, C1QTNF7, TWIST1, L1CAM, MESP1, TFPI, BMPER, NT5C1B, BICC1, SYCP2, LCE2A, RASA4, POLR2J2, STBD1, IL7R, SDC3, TPRG1, PYDC1, EPN3, RASGRF2, BAIAP3, CYP2C9, SLC5A1, RAB6B, LMO2, RBBP8NL, NCF1, KCNH8, PLPPR1, CHRNG, PANX1, ICAM1, CYP1A1, TMEM169, PSCA, RGS18, ZYG11A, ADGRF5, GBP5, HKDC1, EVPL, GBP4, ACSL5, HNF4A, EFCAB5, CNTN5, NYAP2, DMRTA2, LGR6, CSF2, CLIC3, CD163L1, PRR35, B3GALT5, RUNX2, ASB2, SAPCD2, MARCKSL1, SLITRK5, MUC21, SLCO2A1, CHRNA1, TMPRSS11D, SLC2A4, TMPRSS11A, UPK3BL1, PLAC8, CSTA, TMPRSS11B, PPP1R16B, CHST6, AMY1A, NOS3, MMP24, C2CD4A, MUC4, NTN4, SPINK7, DCXR, ITGB7, SLPI, PNMA2, GABRQ, POLR2J3, CXCR2, GCHFR, SLC10A6, IGFL2, PPP1R3D, DGKI, PHLDB3, TMEM92, FGL1, SCNN1A, KRT7, TGFBR2, GNRHR, FAT3, FAM47E-STBD1, CAPN14, GNG4, CNGA1, PKLR, MMP10, CALB2, MRC1, ATP6V0A4, KRT75, RBP7, ABCG4, RORB, SERPINB4, HS6ST2, CDR2L, CRISP3, CYGB, SH3BGRL2, ENC1, DISP2, TMEM71, PLOD2, CABP1, DNASE1L2, PTGS2, BICDL2, ST8SIA2, LRRC26, SOX11, RHCG, GABRA1, NRK, THSD7B, SEL1L3, CYP4F12, LLGL2, MAGEA11, NFE2L3, LRRK2, TMEM217, PSORS1C2, CXCL8, WFDC13, LRATD1, ANKRD1, XKR4, CCDC152, SORBS2, PRSS2, HPSE, SULT1B1, ALPP, FUT3, B3GNT6, MGAT3, CACNA1H, EGR1, MYCN, AIF1L, KLK12, SEMA4D, PRDM1, ALOX12, GABRP
